Paper: PMC5076020
Source: Rummagene, which extracts columns of genes from supplementary tables. Genes are given as human symbols even where the study used another organism, and not in the table's order.

Column: v1.xml-Table1-Unnamed_1
Genes (17): MET MMP3 MMP7 FLT1 TGFB1 TGFBR1 HGF TGFBR2 TIMP1 MMP9 KDR FGF1 TIMP2 FGF2 MMP1 FGFR2 FGFR1
